Paper: PMC7725419
Gene lists read by software from the paper's tables and supplementary files (Rummagene). Names were converted to human gene symbols, whatever the organism studied; row order is not kept.

Column: v1.xml-Table_4-Gene
Genes (10): BDNF GFAP HMGB1 LIF MRC1 MT-CO2 NGF NLRP3 NOS2 RETNLB
